Paper: PMC11046127
Source: Rummagene, which extracts columns of genes from supplementary tables. Genes are given as human symbols even where the study used another organism, and not in the table's order.

Column: main.nxml-Table_4-Gene_name
Genes (94): IL2, STAT3, KDR, MAPK1, RAF1, GSTM1, KCNH2, MIF, FTO, PPARG, MMP1, PLA2G1B, VDR, NOS2, CD40LG, OLR1, GJA1, MMP3, KIT, MMP9, PTPN11, TP53, F2, TTR, ECE1, IL4, BRAF, PTPN22, ADRB2, SHBG, HMGCR, AKT1, ADRB1, PLAT, F3, APP, IFNG, IL1A, IL10, HMOX1, ALOX5, ALDH2, HLA-DRB1, SCN5A, CYP17A1, ICAM1, AGTR1, STAT1, MMP2, SERPINE1, CTNNB1, TERT, SPP1, TNF, TLR4, HSPB1, CYP2C19, AR, SELE, GBA1, CDK8, NCF1, THBD, HIF1A, GABBR1, ACE, PIK3CA, MPO, PON1, PTGS2, ABL1, ESR1, NR1H3, IL6, HRAS, VEGFA, F7, REN, FGF2, NOS3, VCAM1, MME, CCL2, FGF1, CASP3, ERBB2, SIRT1, EGFR, PPARA, PLAU, CAV1, CD14, ESR2, SOD1

Column: mmc1.docx-4-Target
Genes (5): VEGFA, IL6, TNF, PTGS2, TP53
